Paper: PMC11237088 (part 2 of 4)
Source: Rummagene, which extracts columns of genes from supplementary tables. Genes are given as human symbols even where the study used another organism, and not in the table's order.

Column: 41467_2024_49790_MOESM5_ESM.xlsx-Mic-Unnamed_1; 41467_2024_49790_MOESM15_ESM.xlsx-Supplementary_Figure_1A-Unnamed_1
Genes (1802): COPA ICA1 LPL METTL25 EIPR1 POFUT3 MYO10 WDR43 PRAG1 MYCBP2 USP32 GPAT4 NBEA STPG4 JARID2 CORO1A HBP1 ATP1B3 NLGN4Y MARCHF6 TMEM156 CASP4 MED13L VDAC1 INTS6 RBM41 PER1 MSL2 CAB39 IER5 IL16 PTGS1 SLC25A37 GBE1 ARHGAP25 GPCPD1 VPS9D1 UBB STK32B LHFPL2 CAPS2 BBS9 PDK1 FMN1 ATP5MF WDR7 PRKCD MAP4K5 NCKAP1L CALM3 MTURN MFSD2A GATM A2M SREBF1 ST13 RAB11A EIF1AX ITGB1 VPS50 CAMKMT RHOQ SKP2 PILRA SAMD12 FNDC3A RICTOR KRABD5 CDK6 VAPA ZC3H3 EIF4A1 STIM1 PLCL2 ADAM9 TCF4 ZNF717 NDUFA13 INKA2 ANAPC11 PRELID1 FKBP4 BTF3 RNF130 TCF12 AOPEP CADPS ADGRE2 USP24 SBDS CACYBP STARD13 CSMD3 PITPNB CAMK1D CCDC50 LIMD1 KDM1B ZMAT1 CYLD PFDN5 NME2 NBPF12 SEPTIN6 ARFIP1 RBM12B DNAJA1 PLXDC2 RASSF8 UST PGS1 ADCY3 COX6B1 ACER3 HNRNPA3 ATP6V0C HSP90AA1 ABCC1 GNG2 PGM1 GNA15 MYO15B EVI5 GPBP1 TNRC6B RGS7 IL3RA ETF1 CRADD PRMT2 XYLT1 PGM5 P4HA3 PTPN1 YEATS2 FLOT1 NR4A3 AHSA1 AMPD2 KCNIP1 SIGLEC9 UBL5 RGL1 UQCR11 SNU13 C9orf72 HAMP TENM2 WDPCP SYTL3 ZBED5 NDUFAF6 CREB3L2 NAA50 GPATCH8 APAF1 SERTAD2 ALOX5 L3MBTL4 HYCC2 AHI1 CAPN3 SAP30 C12orf76 NFKB1 KDM6B SKI HSPA4 GRIK2 ROBO2 NAMPT PRKN VPS45 IARS1 REL LRRFIP1 ATE1 VWA8 TTC13 EZR SMURF2 CDC37 BZW1 KLHL2 ULK2 FCGBP TGFBI ARID4B VSNL1 LONP1 REPS1 BCAR3 FCER1G CD93 CDC42SE2 MCF2L CD74 FCHSD2 BICRAL CCDC102B NR3C2 TRIQK MTMR10 RAPGEF2 CKB RAB7A TRPC4AP LRRC8C PRNP USP36 LIN54 KLF13 DPYD MAPRE2 PECR YWHAB YTHDC1 INPP5F RNASEH2B RYR1 WDR45B PLP1 FBXW4 PLCXD3 TNS3 DUSP1 VPS39 PTAFR SYK ST6GAL1 CD84 RGS10 NCOA3 ZMAT3 GLCCI1 DEPTOR BCKDHB CD4 MGAT5 LRP1B CNTLN VOPP1 MALT1 ERI3 CPQ MEF2C CACUL1 IFNGR2 OSBPL6 NOL4L STYXL1 GSN SDC2 STPG2 JAK2 DLG1 HIVEP2 PSD3 VASH1 DNMT3A HNRNPA2B1 ATF5 CDK13 PRRC2C CC2D2B TBCK TNFRSF10D NSMAF SEC24D CREG1 CLEC1A PAK1 SMIM35 PTCHD4 C11orf65 PPTC7 EPB41L3 MAP2K5 TBC1D2B SHPRH PLB1 PDIA3 DSCAM TAGLN3 PACS2 C5AR1 FTH1 H2BC18 ADCY7 GK ALDH18A1 ZSCAN30 XPOT IFI30 ABL2 STX11 RBM26 PDGFA GAK ADRB2 CDK16 B4GALT1 PRDM11 MAGI1 FAM120B ARID1A CACNB4 MT3 DSE CDC14A LRRC8D EGLN1 RILPL2 P2RY12 HILPDA KCTD20 DGKD PPA1 BTAF1 ARMH4 MTUS2 AAK1 ETS2 PANX1 TBC1D8 PFKFB3 MTAP RNF122 PGAM1 DNAJB1 PPP6R3 KIF26B IKBKE C1GALT1 TRERF1 NSMCE2 BEX2 IDI1 LPIN2 TMEM144 CARF KRCC1 AHCYL2 EXOC4 HK2 TIAM2 SNTG1 UCHL1 DSTN SOS1 GGA2 CECR2 MZT2B RNF149 FOSL2 TNRC18 PIP5K1B TK2 ETV5 CFL1 C3 HEATR5B PFKP WDR70 USP6NL RAB27A ARHGAP32 DDB2 RSU1 UGCG RLF MGMT SNX25 THRB MVB12B OAZ1 ELK3 MAD1L1 SMIM14 NFIL3 FUBP1 GRM7 FAM117B MAN1A1 EPC1 PDGFC NBDY NUBPL CHD1 HSPB1 C1QTNF7 WDR91 HIF1A SLC7A1 CIITA IVNS1ABP NEK10 FBXL4 HDAC9 IQGAP2 ATP6AP2 HSPA9 ZBTB25 PLEK TCF25 UBE2E2 INF2 STEAP1B NCOA7 MSR1 GNS PDK4 BRD10 PPIB LY86 GALNT10 SNRPD2 SYT1 ERMAP PIEZO2 GALNT11 RBKS SLBP MCL1 DOCK2 ATP11A ENTPD1 STMN2 CKLF TRAPPC5 RABGAP1L RAB21 PARL RTF2 MAGT1 YBX3 LPAR1 MAT2A SFXN1 AIF1 OGT TLN2 SSH1 ERGIC1 SH3BGRL3 PDE3B ZNF490 SLC2A1 RASGEF1B PIBF1 UBC VMP1 BCL2A1 CXCL8 PHACTR2 LRBA PNKD SNX8 TTC7A ANKAR PTGES3 BNIP3L DNAJC7 POU2F2 HNRNPL SCARB2 PALD1 ENO2 ALG13 FOXK2 NALF1 XBP1 DDX60L SRGAP2B KLF3 FCGR2A GTPBP10 SP140 SMYD3 ANKDD1A RIN2 BANP FHIT HSPH1 TCP1 DKC1 MFSD1 ZDHHC21 ZCCHC7 PRKCE KLHL22 ARHGAP22 PLD1 TUBGCP2 CMC1 PHKB MILR1 SAMTOR PTP4A2 HSPA5 IFRD1 FBH1 DHTKD1 BEX1 SPCS1 ACOT9 ZKSCAN1 SERPINI1 TNK2 CALM1 APP NUP58 TOM1 IL4I1 MXD4 ATF7IP2 ARHGAP24 ST6GALNAC3 FARS2 LOXL3 RBM45 ATP5F1B MYH9 DHX34 MYO1G H3-3A MXI1 SDCBP KIAA0825 ARID5B LYRM4 PTMA METTL15 PPP1R21 ATP5IF1 LYST RASGRP3 INPP5D PPP1CB NSD1 COA1 GABRB2 DPP7 TMCC3 STON2 PKM SNX3 NFE2L2 UBAP1 ZNF780B GLB1 KHDRBS1 RAB8B MS4A14 IFITM3 MRC1 MYO1E OXR1 GATAD1 RIPK2 CYP51A1 GARNL3 LYL1 IMMP2L ZNF277 ZMYM6 HRH2 RASGEF1C IL1A TIAM1 ALDH1A2 DLGAP2 RNF125 ADK TMTC2 TRAF3 ADAMTS17 WWOX CBR4 ERCC6 TECR NACA CLYBL FOXP2 LMF1 FEZ2 PTPRG STXBP5 HLA-DMB MTCL2 NABP1 CHD6 USP40 SLC19A2 SRGAP2 NIBAN1 ZNF331 BNC2 NDUFA1 ATXN7L1 MGAT1 SIK3 CCDC91 SRP54 APOE ARMCX4 CHST15 PTGDS SST ANKRD37 EMB CBLB GPR34 CCK PCED1B DNM3 UBE3D RRBP1 FAM162A DEK DMXL2 HSPA8 PPIA STAT3 SHC3 SRP14 RTN1 WNT5A GRID2 RTTN GALNT7 LDHA EML1 TUBB3 MBD5 ZNF608 ZFHX3 CLEC7A DOCK5 CHORDC1 TYMP TUBB2A PRDM1 PPARD ATP6V1C1 TLR2 CD9 MIS18BP1 FAM168A LRRTM4 CLIC2 NHLRC3 AIG1 BRWD1 KMT2E LPAR6 PPP1R15A CCDC18 CYRIA SCLT1 TBL1XR1 CAMK2N1 CMKLR1 SOCS3 PFKFB4 MBOAT7 USPL1 CPVL UTY ZNF263 PJA2 TPI1 RFFL UQCRH HNMT TOP2B FBXO42 THEMIS2 TASOR NT5DC1 SEMA6B SAP18 USP9Y RMDN1 VPS13B ATP6V1B2 LPAR5 JMY SHTN1 SH3KBP1 CSMD1 MAN1C1 EEF1G NRN1 SALL1 ZC3H6 SCP2 PLCL1 GAB1 GADD45B CABIN1 ANKRD36 PIK3CA RAB1A POLR2J3 TLE4 AP2M1 CREM HS6ST1 MMS22L MYT1L VAV1 CSGALNACT2 NLRP1 TSPAN7 RELB RECK HMOX1 CEP43 CARD11 TRAPPC12 NDRG1 NCOA5 MYO6 GNA13 SKP1 ABR ACSF2 EFCAB13 ITSN1 JUNB PRKAG2 KHDRBS3 PLCG2 TDRD7 ERO1A CNTNAP5 COX7C ARB2A CLEC2D SLC4A7 ATF7IP BTG1 SH3RF1 COX6A1 OXSR1 NHSL1 FOXN3 ILF3 ARHGDIB GNG10 BROX SH3GLB1 ZFP36L2 ANOS1 MCF2L2 TPM3 PHF14 ARHGAP27 PLCB1 ZFAND5 NDUFS5 ACTN1 TFRC PRKCH DHX36 ELL2 CMTM6 SAMSN1 HS2ST1 RSRP1 BCO2 SAMD4A CEMIP2 ITPR1 CSNK1D SNAP25 FGF14 EIF2S2 RMDN2 ATP1A1 ZNF292 PTPRJ INSIG2 ITGB5 RGS18 GOSR1 ZNF532 GIMAP8 TTC17 LNPK CX3CR1 STIM2 ZNF169 ADAP2 SNX29 UVRAG RANBP2 ECPAS RAB31 TRIM73 SLC7A6 DLGAP1 IL6ST IRAG2 NCS1 GAS7 TBC1D12 ZMIZ1 RAP1GAP2 HK1 EEIG2 TRNAU1AP ALAS1 VPS26A RCBTB2 CREBL2 NGLY1 INPP5A NOP58 SMARCA2 LIMK2 TNFSF10 APBB1IP BHLHE40 EPHB2 CLTC ATXN10 RASSF3 DOCK8 ATF6 H2AC19 EIF2AK3 PCNX2 TMEM164 HECTD2 HIVEP3 LMO7 PPP2R2A SLC7A5 TM7SF3 SPAG9 CTNNB1 CEP128 RIOK3 FYB1 OLR1 BCLAF3 CABLES1 ZNF518A PLEKHB2 YARS1 RIC8B MIA2 CYSLTR1 ENO1 EIF1 CYTH1 CEBPB SREBF2 SIPA1L1 NDUFAF2 RNF213 UBA1 KCNJ3 MCMBP UMAD1 LPCAT2 NUMB WRN ENPP1 PA2G4 BCAT1 C1orf162 ATP5PD IL4R FGGY ZNF107 PLPP1 COX7B SMAD6 HSPA1A BAZ1A FAM135A ANTKMT TRIM56 ZMYM2 GIMAP4 PRDX2 SRGAP3 ZNF562 KCTD12 TPRG1 MIMS1 SLC15A2 RABAC1 TMSB10 CCDC7 SNRPN EDEM1 PCSK5 PPP3CA SLC29A3 TGFBR1 SERPINH1 ZFP36L1 C12orf42 IL18 LONRF3 XKR6 INSIG1 TBC1D30 BLOC1S6 CACNA1D ZNRF2 UQCRQ ZEB1 BEX3 MINDY2 ADM TFCP2 NRGN FRRS1L SELPLG ARMCX3 HERC2 UPF3A GPI CNTN4 MRPL33 MAML2 HPGDS HPCAL1 SPNS2 INPP4A NDUFS4 ERC2 DNMBP SEH1L TUBA1B RASAL2 ATP5F1E UBE2B CD55 CARD8 FER GNAS FRMD4A TRAF3IP3 TPT1 SEC62 ATP5MJ DUSP22 ELOB SYT17 AKNA LRRK1 MAP4K4 ZC3H15 MCM9 MARCHF7 TPCN1 SLC2A3 TRA2B CUX1 NLRC4 HLA-B SNX24 ANKRD12 NCOA2 MPPE1 ELOVL5 UQCRB FOXN2 PDE4DIP TBK1 SLC9A9 NLK EDA UBR4 MGAT4A LGALS1 STIP1 PDE4A CCDC112 KMT5B MAP3K14 TNFRSF1B TUBGCP3 ERO1B RAD51B CPE WIPF3 LDHB MAP3K3 VEGFA CLEC2B ADARB2 ARRB1 DIAPH2 OLFM1 SLX4IP PREX1 PLAGL1 KIF16B EPS8 ARIH1 USP37 STMN1 ARRDC3 TMEM273 MTCH1 MTX2 TET3 ANXA5 MRFAP1 CPEB4 IFI44L CLU SEC61G CCNH MT2A AOAH PTPRE SSH2 WDFY2 SORL1 MSI2 NFIA KCNC2 KDM4C SNX2 NUDC LIPC MCUB CMSS1 RNF145 GBP2 ARID1B WDR27 ZNF862 ITPR2 PLEKHA2 ARSB EGR3 GLIS3 PAG1 ARL5A IL15 ABCA1 LRMDA NUP98 WDFY3 ATP5MK IL1B PTPN18 HSP90B1 VTI1A CA8 FBXL7 SLC38A9 FOXO1 NCK1 GANC OTULINL RCSD1 GAA SERF2 PRR12 MYO1F MAN2A1 CSNK1A1 S100A8 PLAT ESYT2 SESTD1 CARMIL1 ARL6IP4 KCNH7 CACNA1A JUND FAM78A RAMP1 DDX3X HOMER1 GOLPH3L SETD2 KDM5B BRWD3 B3GNT5 SYAP1 FAU ARHGAP31 TDRD3 GRIK1 SKAP2 SFXN5 DPH6 SH3BP5 P2RY13 NAV1 UBE2D3 HECTD4 SLC25A3 AGFG1 ZMYND11 CTTNBP2 NUCB1 MEF2A KAZN NF2 SLCO2B1 SCML1 PTPRM MAEA ZNF655 MARCHF8 ZMYND8 B2M CFAP74 FXR1 CCSER1 GLUL WAC UBE2F SEMA4D GTF2IRD1 LINC02798 H2AC6 VSIR RGS9 SEC22A ADAMTSL2 ALPK3 PDE8A KIFC3 DOCK10 SNX18 EEF1A1 ITFG1 XRCC6 BASP1 CDKN1A FMNL3 FGF20 HLA-DRA SFMBT2 NSL1 PEAK1 CNP ANKRD11 TENT4B BAG3 ZNF618 C6orf62 NFKB2 HDGFL3 ZFP14 RNF150 FMNL2 MAPK6 SLC39A10 ZBTB16 LNPEP H4C3 XXYLT1 KLF12 P3H2 ATP8B4 H3-3B STK17A CST3 RBFOX1 RHOB EXOC6B KCNK13 MAP2 CLK1 COX4I1 CYTL1 HNRNPU APOC1 TAPT1 SLC36A4 ANKRD44 HLA-DRB1 STXBP1 ATP5PO GDI1 GLIPR1 FGD3 MAP3K2 KIF20B RAPGEF1 HMGN3 ZNF236 AFG2A CYFIP1 ASB3 SULF2 EFL1 DCAF8 PSTPIP2 TMEM255B CDIN1 MICOS10 GOLGA4 SOD2 SPECC1L BNIP3 SCD CERK CXCR4 LPCAT1 NEK1 GPD2 SNAP23 ZNF846 MPHOSPH6 FGFR1 ARHGAP18 GYS1 RNPC3 P4HA1 STK4 AFF4 SIRT1 PLAC8 ACSL1 HSPD1 CHD9 ANXA4 NEFL DNAJB6 SEC24A RUVBL2 MGLL SLC60A2 FSCN1 CCDC88A TENT4A FLI1 CHD2 MPP1 MAP2K6 POM121 CHCHD2 SOCS6 PCSK1N HINT1 GALNTL6 RGS1 POLD3 TLR1 BAZ2B ATP5F1D BTBD10 SLC44A1 TIFA RFX2 FUT8 TEX14 KLHL25 CD226 HSPE1 ZBTB1 SBNO2 DOP1A NDST2 TBC1D9 NRG3 GRAMD4 COXFA4 TMEM135 SUCLG2 AK2 ATP5MC3 FBXL17 AP1B1 RALGDS GUCY1A1 TTYH3 EPB41L2 ZDHHC2 ARHGEF7 PRPF38B FAM110B MTERF1 ZCCHC2 IRF2 CYC1 TXNIP GPR155 NHLRC2 CNTN5 TMEM140 TMT1A CD302 MARF1 ATP10D RHOBTB1 DENND5A TBC1D5 MAMLD1 SMAD3 HSPA6 BORCS5 SMURF1 CHPT1 PIP4K2A CPED1 ACTB PLAUR ATM CTSB MBTD1 PPARG IFNGR1 SYNDIG1 GTPBP1 KAT2B TM6SF1 SHLD1 GABARAP ATP1B1 ELL RIMS2 PARD3B KDM2A TRANK1 P4HB ZNF91 PHACTR1 TMLHE IRAK2 UBE2R2 SHOC1 ABL1 CSF1R ST3GAL6 MXD1 MACROD2 HM13 STAU2 NBPF1 PSME4 CD163 MYO18A FAM177B ABAT NUDT3 ACYP2 ACP3 RAB39A KDM4B DDX21 PDE5A SF3B2 MIF GRAMD1B ZNF438 SNAPC1 KCNQ1 PIK3R5 FBXL5 FGD2 C2CD5 GCNT2 ZNF33B DECR1 PARP8 SELENOW AXL UBA2 ZNF362 CCDC171 PDK3 TMCC1 SQSTM1 ARHGAP17 CRLF3 GUK1 WASF2 CCDC93 WASHC4 TTC14 DNM2 ARAP1 SLC4A8 TAMALIN TPM1 MAP4K3 CD83 MCTP1 CNPY3 PTTG1IP UBXN2B CYTIP H2AZ1 WNT2B PHF3 ITPK1 UBL3 FAM107B NEGR1 CCND3 COX7A2 PGK1 TANC1 IFITM2 CCNL1 SARAF RASSF4 FKBP5 OSBPL3 SOD1 DENND1A ARL8B RAD50 IGSF21 LPXN NAV3 SNX13 PKN2 PAPOLG GDAP2 NKD1 SLC11A1 ASXL1 EPM2AIP1 PLSCR1 GAPDH KBTBD12 KTN1 UBE2H CLCN5 PLIN2 MPZL1 PARN HSP90AB1 RASA2 ICE2 TBXAS1 MRPS6 CPM NEDD4L HDAC8 NRIP1 RFX7 ATP13A3 TMOD2 ELOC EMID1 SH3TC1 MSN HSPA1B CBFA2T2 RGS2 SASH3 FGF12 ELMO1 SDCCAG8 ATOSA DDX24 KIAA1328 NR4A1 TENT5A ARFGAP3 PPARGC1B OSBPL11 FNIP2 CREB1 SGK1 ZC3HAV1 AP2A2 PPME1 MOB4 CHSY1 NFKBID PPWD1 APBA1 MAP3K5 OPRM1 MAML3 CBL PSMA7 GRK5 PGCKA1 CDK19 CSGALNACT1 KLF6 SLC2A5 RNMT SMCHD1 COMMD10 FTCDNL1 ZFP36 DNAJC25 TMEM59L PAM CYCS KSR1 FCAR ABCC4 ODF2L SLC16A10 GALNT1 PSMC6 EEF1B2 PLXNC1 GSAP TOP1 GRAMD1A SUSD3 SCN1A EML4 ADGRG5 ST3GAL3 SAT1 LYPLAL1 SRBD1 PDE9A RALGPS1 RALGAPA2 TBC1D1 DISP1 IREB2 COX6C UTRN SLC39A11 PIK3CD TM9SF3 BIN2 S100A11 PNRC1 UBXN4 KCNIP4 HNRNPK TPK1 MTA3 TLR10 NSUN3 SERPINB9 PCNX1 BCAS2 NAV2 PABPC1 UBA3 POM121C PEBP1 PGGT1B DBI UBE2J1 JAM2 CDYL XAF1 MRC2 MORF4L2 KIAA0319L ATP8A1 SUMF1 MBNL1 CYBB ADA2 SERBP1 GIT2 ARHGAP15 LEPR CNTNAP2 DEDD2 RELT SNX9 EIF4A2 NFKBIZ SMAD2 MAPK1 ID2 HS3ST4 ST8SIA4 TMSB4X ARPC5 INVS PICALM R3HDM2 CHMP1B GSTP1 ATP6V0E1 TGIF2 SOAT1 CALY BEX4 FLT1 EPC2 TLE3 RNF144B ZNF804A DNAJC10 NR4A2 RACK1 ARPP21 ZNF718 GNA12 GRIA2 PI4K2A GABARAPL1 SGK3 DGLUCY ANKRD22 CREBRF SYT6 IL1RAP HIVEP1 RASSF2 STX8 TAB2 TRAPPC9 ZFAND2A NEK3 CTBP2 HYCC1 ZHX2 ARHGEF6 OSBPL1A DNAJA4 LST1 CD69 ATF3 MBNL3 SIPA1L3 DENND2B NR2C1 RGS16 CC2D2A LARP4 MAF RCOR1 WSB1 DISC1 SH3PXD2B SYNPR HSPBAP1 WIPI1 SPECC1 DDX18 NFATC2 GNL3 NEFM BLNK LAP3 DDX50 LRRC28 GPNMB NICOL1 NCKAP5 DUSP10 BMP6 PYGL TBC1D4 ATG4C BCAS3 PCCA WDFY4 MED12L YBX1 MB21D2 ARHGAP20 MTUS1 MAP1B NCF2 ATP5ME PRIM2 CCT6A ZNF280D CHRM3 POFUT4 GLDN SENP6 SLAIN1 FXYD6 PRKCA RAB20 DYNLL1 ZNF85 BPTF ARRB2 LITAF NAALADL2 ASAH1 FNDC3B CD63 ZNF609 PTPN2 ALPK1 PADI2 ZNF710 ENOX2 ARL5B OTUD1 KLHL6 MLKL PELI2 S100Z SLC35G2 SNX1 PCBD2 DIS3L2 GCSH TBC1D16 GRB2 ZNF652 JAZF1 APPL2 PFDN2 NRXN1 UBA6 UBA52 RBM47 GOLGB1 GAP43 CYSTM1 FAM13A BCL6 SIRAL2 MORF4L1 CD14 AZIN1 PBX3 GLA TMED10 ATP6V0A1 DDIT4 MFF PNRC2 TMEM119 RESF1 RANBP9 RNASEK IGF1 DCLRE1C TCEAL9 SLC5A3 DIP2A CRYAB ARL15 COX20 ATP2A2 CYRIB RAP1GDS1 GRIN2A TIGAR ASAP1 YWHAE ARL6IP1 MDH1 SPP1 AGAP3 AGO2 PHF20 CDH23 TNS1 UGP2 CHN1 PARVB TEP1 POMP BMP2K NDUFB8 JUN SCN1B FOXP1 SRGN TAF1D IL13RA1 FILIP1L ARHGAP8 ITGB3BP PRAM1 SRGAP2C SPARCL1 SLC8A1 IRS2 GCH1 RBPJ TMA7 RGS12 ZBTB20 ELMOD1 GALNT2 MRPS28 TFEC RAB7B NFATC1 HACD4 GLCE ZEB2 SUGP2 TENM4 WIPF1 AZIN2 TMEM38B SLC16A3 FTL

Column: 41467_2024_49790_MOESM5_ESM.xlsx-Oli-Unnamed_1; 41467_2024_49790_MOESM15_ESM.xlsx-Supplementary_Figure_1E-Unnamed_1
Genes (201): ZBTB16 UHRF2 KCTD8 TJP2 NEGR1 ZFYVE16 LRP1B ATF3 FOS PKP4 KAZN SMOC1 RAB11A ESRRG CREG2 CYSTM1 SGIP1 PLD5 USP9X PHACTR1 MDGA2 ADARB2 NAALADL2 NAMPT NCKAP5 CSMD3 IQGAP1 LDLRAD3 GCNT1 PLEKHG1 L3MBTL4 ROBO1 RAB7A BCL2 ADAMTS18 ABTB2 FKBP5 VGLL4 SVEP1 NLGN4Y SLC7A14 ST6GALNAC3 SAMD12 SPATA22 CRY1 DNER ADGRL3 ITGA2 PFKFB3 ANGPTL2 ENO4 PPFIA2 RORA PDE4D ADAM9 KCNIP4 CHKA CAST ENAH DPP6 FGFR1 BTG2 ANKUB1 ERBB4 ITPKB PPP2R2B FMN1 HIVEP2 PCID2 CHD1 TANC2 MOBP GADD45B CORO1C KCNMB4 FNIP2 SGCZ STAT3 HPS5 ZNF652 PRUNE2 CDH19 LRRC63 LRIG1 PIGC FNIP1 RALY ARHGEF12 PMP22 PREX2 SH3PXD2B DCC SORCS2 MYO1D NCS1 HSPD1 PEX5L SLC39A11 CALM3 STK40 PTGDS ANKRD18A SIK3 CTNNA1 DNAJC1 CDK6 SEMA3C OPALIN SNAP25 BAALC ABCA1 DYRK1A ATP13A3 TMEM98 KATNIP LRRTM3 RASSF4 JMJD1C USP32 DYNC1I1 CNTNAP2 NAV2 EFHD1 ELL2 INSIG1 CDH8 SLC5A11 PDE1A ELOVL5 CNTNAP4 CAPN3 TPST1 RORB BCL6 P4HA1 LHFPL6 GLUL ANLN B4GALT5 MAN2A1 RHOQ FBN1 APOLD1 SYT1 GRIA2 SLC38A2 PRKX CLIC4 GREM1 PCGF5 NRXN3 CADM2 CALM1 TMTC4 CDKL1 MET OSBPL9 RASGRF1 ZDHHC20 FBXL17 ACSBG1 RBFOX1 CHRM5 PTPN13 FUT9 SFRP1 TRIM9 TOP1 CDK18 SLC2A3 CAMK2D VSNL1 ZFAND5 PTPRM TOX3 MATN2 SH3RF1 ERO1A SH3BP5 PLCG2 KDM7A NRGN CTBP2 UBE2B CHORDC1 HSPH1 UTY USP9Y CTNNA2 SLC38A1 XYLT1 JAKMIP3 ERBIN PTGES3 BNIP3L ITPK1 SHB GPCPD1 ARHGAP22 SAMD4A TF

Column: 41467_2024_49790_MOESM5_ESM.xlsx-Opc-Unnamed_1
Genes (958): PAPPA HSP90AA1 CPEB3 CPNE8 SH3PXD2B PREX2 PAK1 SEC14L2 CAMK2D PARD3 RNF150 SLITRK5 SH3BGRL ALDH1L1 SYNE1 LDLRAD4 ABCG1 GATAD2A KIAA0040 PYGL NAV3 SUSD6 EIF4A1 AFAP1L2 APBB2 LMO3 HABP4 PDZD2 ARC MGST1 KAT2B TAFA2 ETV1 NFIL3 CNTN1 FBRSL1 NEURL1B PCYT1B GNG12 NFIB SPARCL1 RHEB CHST15 RETREG1 TRIM44 ENOX1 PXK HIP1R GRID2 CTSC ISG20 GPM6A ANKRD20A1 CSPG5 DTWD2 MLXIP GRAMD1B SGCZ EML4 AP2B1 TNKS WLS NCAM2 SAT1 TMT1A SLC25A18 CLASP2 MYO9A ERBB4 NLGN1 LNX1 CALD1 EMID1 NRG2 GRIN2B C2orf80 GADD45A MAP3K5 ARRDC3 NUP188 KCNMB4 ACTR3 PRRC2B PKNOX2 PELI2 SFT2D2 PCSK6 WNK3 FARS2 TCF4 FRMD4B GPR158 ADD3 PMP22 CC2D2A B4GALT5 DDX21 EYA2 RAI14 BLM IL6R SPATA6 DPY19L1 ATP2C2 MAP2K3 GAP43 SLC22A23 PLD5 TNS3 SORBS2 PTPN4 KCNQ3 MED13L DOCK5 MAPRE2 LMO2 PODXL MEIS1 ARHGEF3 DIP2C GALNT2 NKAIN3 ZNF704 JUN AP2A2 SNED1 GNPTAB CSMD3 STAT3 PFKFB3 SEZ6L TNRC6B DISC1 ANXA5 JUNB MRTFA PRIMA1 NAMPT SCN2A PIP4K2A RUNX1T1 BMP7 GNG7 MCF2L2 GALR1 AKAP7 PLOD2 VCAN SLC7A1 UBE3A PAK5 PHC2 KCNK10 SLC35F5 MPRIP RELL1 CDH11 TCF25 CADPS LRP4 IL17RD XYLT1 HNRNPC NAPEPLD ABCA1 DHRS12 MTHFD1L CBR4 PMP2 KLF12 UST RNF144A TBC1D5 KDM4C LIFR IL1RAPL1 DAAM1 MED15 ABR RASSF8 PDK1 NARS1 HDAC4 LRRC1 GRIA2 TIAM1 PREX1 LRRC4C PTPRJ RAB31 ATP1B2 KCNIP3 IL1RAP YBX1 ATP13A5 GPNMB FCHSD2 ROBO2 RNF157 MAPK10 RNF130 ELOVL5 GNB1 IRS2 GNA14 APOL2 KCNC1 ASH1L RAPGEF4 SNX22 TRIM24 WWP1 CAPN2 DPF3 PIK3R1 L3MBTL4 FAXDC2 ATP13A4 TGIF1 KIAA1755 ELL2 ENO1 CD47 ITGB8 BAALC ID2 ZNF521 ARRDC4 PHYHIPL LGR5 GDPD1 OSBP2 SGSM1 ZC4H2 ITGA3 IDH2 ZNF365 KCNIP4 FRMD5 IRAK1BP1 CBFB PDE4D SMARCA2 AEN PLEKHA6 PCGF5 TIPARP BAG3 ARL4C MAPK1IP1L CSRNP3 LYST CAPS2 MDGA2 SMAD3 SEL1L3 ANO6 CTNND2 CEBPD PLEKHM3 SMG6 SLC22A4 PDPN CDC7 CAB39 SVIL AK4 LDLR FXYD6 APCDD1 AKAP12 EEA1 GCNT2 TSC22D3 COL4A1 NFIX PPRC1 FYN KHDRBS3 ATP6V0A2 MAP3K1 GLRX PLXDC1 ZFP36L2 ATOSA CABLES1 MT1M NEGR1 GRAMD2B RGMB ZDHHC9 GRIN2A MAP3K20 ST6GAL2 SLC8A1 LPIN1 SOX5 PDE8A SLC22A5 SOCS3 TOX CYP7B1 MICALL2 UNC80 EIF5B LRRN1 BRD4 NLGN4Y IL17D JMJD1C RAB3GAP2 TSPAN5 CSMD2 PLPP4 ZBTB16 LRRC37B DLG1 FNDC3B CSTPP1 C1QTNF7 MAGI1 MAPT CDH20 CLSTN2 NRCAM ADGRG1 GPM6B RAB3IP TAFA1 TEAD1 MBNL2 DIXDC1 SPRY2 KIF13B MFAP3L KCNH1 STK32B PPP2R2B TIMP3 KCNT2 RIN2 C1orf198 DGKH UBAP1 SORCS1 KLHL1 CLIP1 ZMAT3 FADS3 ENAH SLC12A6 ZFHX3 SCLT1 MYT1L HIP1 RASSF4 PSD3 MMD2 KCNMA1 GRIA4 NAP1L1 ZCCHC24 RTN4 CSGALNACT1 SOX6 TAOK3 PCSK2 RAB11FIP3 BCAN EIF3J SNX1 LRP1 CACNA1D CTNNAL1 PTBP3 ARHGEF26 ADAMTS6 RIMS1 KIF13A FAM13A ATP13A3 RDH10 NEK6 TM4SF1 STK3 CRY1 MARCHF3 ADARB2 C11orf96 TMEM163 ITPKB PSME4 BNIP3 RERE DSCAML1 PDE8B SPOCK1 NUBPL RGS12 ZNF462 MAP2K6 BLTP3B AHCTF1 KSR2 FAM184B FAM20C MYRFL FAT1 IARS1 RGS7 PIK3C2B HMBOX1 NTRK2 LRRFIP1 RIPK1 USP54 KCND2 THSD7A PLAT NOVA1 INPP5F PNPLA8 ZEB2 PROM1 CNTN3 MARCKS ZSWIM6 MEST TRIM9 EEF2K TNK2 MTMR7 OSMR WWP2 TMEM108 PDE1C KIAA1217 MCUB NCOA1 ANKRD36 HIVEP3 LRRC7 SORCS3 LARP4 HIF3A GALNT10 ARHGEF10L PLPPR1 COL27A1 CSMD1 MYO9B DENND2B ATP8A1 LONRF1 GOLM1 HK1 ASB3 PGK1 ATP1A2 DMD DLG5 LUZP2 ITGA8 CC2D1A SASH1 DDX24 FNDC4 MACF1 ZNRF3 EIF2A HNRNPAB ETV6 FNDC3A TPST1 SRGAP3 DCX IDH1 PHLPP1 PPFIA2 LAPTM4B KCNJ16 ANKDD1A PBX3 KPNB1 ATF3 VIPR2 SRSF7 SYNM SPOCK3 NRXN1 ENOX2 AMER2 RALGDS LGI1 CABIN1 GLIS3 ERAP1 FUS NCAM1 PLSCR1 RCAN1 TAF1D SPRED1 IRF1 RORA PPP2CB DTNA CARS1 LRRN3 PGAP1 FERMT2 FIGN CLDN12 ZBTB7C ITPKC SDC3 MTSS1 ADM VAT1L SGIP1 PDGFA PCDH7 IGF2BP2 SCN1A AFF3 CAMTA1 OLIG1 NUMBL ZNF618 USP6NL LRIG1 MMP16 CTNNA1 KLHL32 ANK3 PIEZO1 SLC24A3 ZFP36 ARID5A OLIG2 KY ATP1B3 DSE HNMT GPAT4 APBA2 LOXL2 SYT1 PTPRD IKZF2 CYP2J2 SCN8A ADRA1A ME1 SMOC1 NHSL2 KIF5C PLEKHG1 PDZRN4 ADAM19 CHST9 NLGN4X HECW1 MAP1B CDC14B MAPKAP1 MBD2 DOCK10 FERMT1 EPB41L4B CALN1 HPS3 TLE4 SPATA12 KHDRBS2 PTPRT MAGI2 RAB7A SCARA3 BCAS1 ARHGAP22 AKT3 SFMBT2 PCDH15 PDK4 ZFPM2 BCAT1 GBE1 FOSL2 SLC6A1 TARS3 GAB3 NRSN1 ACACB SAMD4A FOXN3 ATP11A SAMHD1 DHX33 UCK2 ZCCHC17 IGSF11 COL11A1 ERO1A CRACDL SERPINA3 AFF4 BAZ1A YWHAG PARP9 TFRC HECW2 HIPK3 CCND1 PTK2 SLAIN1 FBXW7 C10orf90 ZDHHC14 POU3F2 TGFA SEPTIN10 ALCAM DCC COL9A1 PLEKHB1 IQSEC1 ZFYVE28 FOS ADAMTS17 UBE4B NSG2 MTHFD2 NAV2 SGCD TNFRSF10B GFAP PAM GABRA3 UNC5C SGK1 HSPH1 ATP8A2 TCF7L2 STK32A HSPA1A CD9 H3-3B MCTP1 HAS2 SLC4A10 LIMS1 SOX13 DLG2 SMYD3 CHSY1 TACC2 CACNA1G SH3BP2 NCALD NME9 KCMF1 ZDHHC18 SLC2A3 VEGFA S100A16 YBX3 FRY URB2 CDYL RAB40B ARPP21 ZNF708 CRB1 ZFHX4 GLCCI1 MITF GNA12 IFI16 SCMH1 APP TRIM2 CRISPLD2 RAB11A SHROOM4 FABP5 KCNA2 DENND4A S100B RFX7 EPB41L2 SPRY4 SCN3A HK2 SH3RF3 PTPN12 XPO5 BIN3 MPPED2 NFIA VDAC1 CYTH1 ADAM22 CCDC85A RCAN2 SALL3 SLC25A37 TXNIP DOCK7 RGS17 ST3GAL6 LRRTM4 PLEKHM2 WDR43 PCOLCE2 CADM2 PARP14 COL4A2 UBASH3B PDE7B NAV1 KLHL3 LRRC3B NFIC SPRED3 ATP10B NRXN3 TMEM100 RGS7BP FGF14 NPAS2 UHRF2 NR1D2 SLC35D4 PDGFRA TMEM63C ASAP3 PFKP DICER1 SQLE EHBP1 FBXL5 FHIT GLUL FRMD4A PLPP3 ELMO1 ETV5 GFPT2 BAZ2B ST6GAL1 BBS2 RHOBTB3 ABAT HPRT1 RFX4 OSBPL1A PCDH9 CXXC4 GPR17 ASAP1 BCHE RIMKLA FOXJ3 NR3C2 MYEF2 PLAAT1 MAP2 KAZN RFTN2 KLRC3 GNAS DAB1 CNNM2 CEP70 ACTN2 KCNMB2 STAT1 LRRC8B SAMD8 MATN2 DSCAM NAA25 RAB27B GADD45B TET1 OSBPL10 CLIC4 SORBS1 GAS7 EXOC4 TNRC6A AKNA TANC1 OTUD4 PROS1 HEATR1 GNL3 PAK2 HAP1 SGK3 GLDC MT1X TTC19 SUSD4 SOX8 KIRREL1 DGKD FOXN2 KALRN TMEM272 RICTOR TRERF1 ANKRD10 RGMA TMEM41B ABHD2 OSBPL5 CIT SRPX ANKRD55 ZBTB20 BCL6 PHACTR3 ANKS1B EPN2 UBQLN1 AASS ADGRB3 EMP1 SEMA6A EGFR PBX1 KDM7A KCNIP1 KIF26B TRIM56 STK17A TASOR2 BACE2 TNFRSF1A SLC24A2 SIPA1L2 ANO4 MAF OMG UTP18 NEK7 GRIK3 BEST3 NCKAP5 SERPINB6 F3 STK40 SLC44A1 LONRF3 GRIK2 TBL1X SLC38A1 SPC25 CREBRF SCD5 ESRRG SPATS2L TRIO SNX10 FEM1C FAM221A FGF12 DPYSL3 ITGB3 PID1 VDAC2 INHBA FKBP5 HDAC9 L3MBTL3 DOCK9 BPTF SMIM3 TNC ELF2 C12orf76 SHISA9 CNN3 BRINP3 TDG MAST4 FA2H BTBD8 CRTAC1 UBTD1 ASXL1 DPP6 BHLHE40 B3GAT2 PLCL1 OPHN1 LRRC8D LMF1 ANKH PLEKHA1 GRIK1 SUSD1 SLC22A3 PITPNC1 SLC39A14 SEMA5B ZNF385D SLC37A3 RABGAP1L SPATA13 NLRC5 BRINP2 STOX2 CCDC126 TMCC3 NKX2-2 KCTD16 MTSS2 SLC9B2 JARID2 RGCC NPTX2 ASCC3 ADAMTS9 REPS2 AFAP1 ACSS1 IGSF9B NHSL1 GPR155 GRIK4 SERGEF CNOT2 TNIK PTPRZ1 PRKG2 ABTB3 STK17B PEAK1 ZFAND6 ASTN1 CAST ATRNL1 POU6F2 NAALAD2 CALCRL GAD1 CDH10 NPHP4 SLC1A3 SCG2 P2RX7 CADM1 MYO5A KIZ KCNK9

Column: 41467_2024_49790_MOESM6_ESM.xlsx-Ast_eQTL-feature_id; 41467_2024_49790_MOESM6_ESM.xlsx-Ast_eQTL-ensembl_gene_id
Genes (92): APIP ZSCAN31 ADCY3 EFHB TMPRSS11D RHD CIAO3 TTC3 WBP2NL TAP2 TMPRSS11A RNASEH2B ARHGAP28 HLA-C P2RX6 DBF4B PEAK1 SPATA7 SMUG1 CSDC2 ZNF718 SNX19 LRRC37A2 RPA2 TXNDC15 MUC4 CCDC32 IQCB1 MAPDA MAPK12 LYSMD4 DNAJC6 NRG4 MYO6 PKD2 LINS1 RGR SLC15A2 CEP192 RAB27A GSTM5 FREM2 SIRAL2 MRI1 FAM153A THNSL2 IGFBP7 CCDC122 ZNF100 LEPROT KNOP1 ACAP2 TULP3 XRRA1 NINL LIAT1 ABCC9 TIPIN TAB2 GASK1B ALDH8A1 KNSTRN DNAH7 ANXA11 PGGHG HLA-DRA ARL16 ABO KLHDC4 CAB39L CENPP KANSL1 FAS UST ECI2 ABLIM3 SLC67A1 ZNF93 NPIPB2 SFXN4 NMRK1 AFF1 MRPL19 PWP2 CAMK4 SAXO2 HTATIP2 GFM2 ZNF559 SPATA6L SCRG1 NSUN2

Column: 41467_2024_49790_MOESM6_ESM.xlsx-Ex_eQTL-feature_id; 41467_2024_49790_MOESM6_ESM.xlsx-Ex_eQTL-ensembl_gene_id
Genes (59): RHD PHACTR4 LINS1 NRG4 ANKRD18B POLE D2HGDH SFXN4 GLIPR1L2 ALDH8A1 APIP CHPT1 ATG10 LYSMD4 SIRAL2 DDX11 EBPL CYB561 NPIPB2 TDO2 NPHP3 BMPER CCDC66 ZNF559 INPP1 LMF1 CENPP MAPDA XKR9 HSD17B13 ZNF100 HLA-DMA TDRD5 KNOP1 CDC7 GALM CCDC32 WDR97 RAB27A SLC7A9 PELI2 RMI2 TOGARAM2 CDHR1 ANKRD27 NMRK1 CCDC40 VWDE ZNF774 PEAK1 XRRA1 KIF6 MYOM2 GET1 FPGT COMMD6 PWP2 SPATA7 ATP8B4

Column: 41467_2024_49790_MOESM6_ESM.xlsx-In_eQTL-feature_id; 41467_2024_49790_MOESM6_ESM.xlsx-In_eQTL-ensembl_gene_id
Genes (110): YTHDC2 EXOSC6 CRYZ CIAO3 ALDH8A1 SIRAL2 CABCOCO1 RHD NPIPB2 ITPR2 APOL2 USP40 GSTO2 ANKRD18B ZNF83 CFAP210 PDLIM4 RWDD2B LYSMD4 AHI1 LIAT1 DRC4 CYB5A CENPP TMEM220 PNPLA7 KNOP1 YBEY DDX11 TTC23 CHAF1A CYB561 TTC3 NMRK1 FAM153A RPN1 SFXN4 ZNF718 ADAMTS18 CLUL1 PRIM1 MTBP CCDC40 NSUN2 EBPL CDHR1 DHFR MYRFL RRP15 DHFR2 ANKRD36B ZNF559 DDX55 WBP2NL KNSTRN GLIPR1L2 MAPDA XKR9 DPY19L2 TATDN3 DNAJC15 CCDC141 SLC68A1 ZNF266 ZNF429 CA8 SESTD1 WDR97 KIF6 TDRD5 SERINC5 RNF149 PHACTR4 SLC25A12 LRRIQ3 RAB27A C15orf40 PAX8 COMMD6 DBF4B RAD51C COL6A1 C12orf60 POLR1A THEM4 GET1 TSGA10 ZSCAN31 KLHDC4 APIP PRPF40B CCDC32 ZNF100 XRRA1 ZNF732 LCA5L IGFL4 FTCD KANK3 INPP1 DNAH7 TOGARAM2 ZNF320 D2HGDH HLA-DMA CLXN MGMT ACOT1 SPATA7 NRG4

Column: 41467_2024_49790_MOESM6_ESM.xlsx-Mic_eQTL-feature_id; 41467_2024_49790_MOESM6_ESM.xlsx-Mic_eQTL-ensembl_gene_id
Genes (53): NPHP3 CCDC40 XKR9 SIRAL2 ATG10 SLFN5 NYNRIN HLA-DQB1 PWP2 ACCS LYSMD4 DRC8 RAB27A ULK4 TMEM39A ZNF100 SOX5 SUMF1 MARK3 CCDC92 CCDC122 PIAS1 PICALM TSGA10 GNLY SLC67A1 CHST15 ZNF334 ADGRD1 TMPRSS5 TIPIN LSG1 CENPP APIP ME3 SPATA20 TSPAN32 CYP27A1 SIRPB1 RBM6 LRCH1 LRMDA STK10 KNOP1 SFXN4 RHD TTLL4 NUP160 CCDC32 TMPRSS11D XRRA1 ARL16 ABHD12

Column: 41467_2024_49790_MOESM6_ESM.xlsx-Oli_eQTL-feature_id
Genes (297): MAP2K5 INPP1 MMP24OS POP5 GALNT6 C12orf60 EED PPFIA2 SAXO2 RAB27A CCDC32 PHACTR4 C1orf174 YEATS4 RCBTB1 SLC4A8 PPFIBP1 ANO7 TTC23 HLA-C RMDN1 HLA-DMA PDE1C TMEM177 FAM194C PNMA8A VAMP4 SLC68A1 ROR1 DDX25 CEP44 DAAM2 LRRC8B ZNF559 KLHDC4 GRIN2A SH3BGR SLC38A9 CHPT1 CENPP PRPSAP2 WDFY2 ACOT1 LCA5L TFB1M LRRIQ3 HOGA1 TMPRSS11A B3GALT5 ECI2 HSD17B13 GFM2 CPM CGGBP1 LRRC4B AMPD3 FPGT PDE7A TTC3 ITGB3BP FAM81B PDE1A TMEM108 FBXO7 XKR9 TTF2 CCDC90B SUPT5H ZNF160 EXOSC6 MCM9 LAMA2 TIAM1 TAF1B MAPDA NAALAD2 KNOP1 PPIF ADAMTS18 NPHP3 SPON2 CENPC FIRRM SRA1 PCM1 STMN4 ZDHHC21 ABCA5 CYB5A ECM2 PRMT6 CPNE1 TSPAN11 DDX11 RAMP1 DPYSL5 FERMT2 SLC27A1 NMRK1 ANKRD18A MYH11 SIRAL2 TAS2R14 WDR5B ST3GAL5 FAM221A SHISA4 KCNQ3 ABCC4 PTPN13 ADPRM NPY2R RGPD8 FBXL5 LINS1 OSGEP LURAP1L ARPC2 GTF2H5 ZNF404 MICAL3 NINL ADGRE2 MED4 RNASEH2B RAET1E ROPN1B ZNF415 SLC9D1 GATC QPRT PEX6 KNSTRN D2HGDH DSEL TNIK MGRN1 GTF2IRD2 SMDT1 CIAO3 ZNF429 RHD PI16 B3GALNT2 CCDC122 FOXN2 XRRA1 IQGAP1 HIBADH ARNT GSDME PSRC1 ZNF334 GLE1 PILRB ALDH1L2 YBEY TMPRSS11D LYSMD4 CSGALNACT2 LRP2BP LRRFIP2 ARL16 GREM1 SPIRE2 MYO5A ASPN TAS2R43 POLE2 TULP3 EPB41L4A PYGB TLR4 ARHGEF3 MFNG PICK1 KYAT1 ULK4 CCDC163 LHPP SHC2 SLC13A3 KCNK1 SV2B LSG1 DOP1A ACADM GNPTAB SFXN4 POLI SLC25A27 DNAH6 ASB3 CCDC77 SPATA7 NOX4 ABCC5 CADM2 TMEM220 CR1 CDC7 IVD USP40 CCDC66 KLRC2 HLF HFM1 PPP4R2 FAM167A CCAR2 XRCC5 CLHC1 PDE2A C15orf40 FKRP ALDH8A1 CDAN1 LAPTM4B LACTB ZNF347 OTUD7A ZNF320 CYP4V2 FBXO32 SLC27A5 TMEM181 SNX16 CEP192 COLGALT2 WDR11 NOB1 BLTP3A SLC25A51 SORCS2 RGS7 CHRM5 GREB1 GNA14 DNAJC15 LDLRAP1 TIMM44 EFHB ALDH3A2 NIPSNAP3A SETD9 OMD AVEN ATG7 NPIPB2 CNPPD1 C17orf100 NUP42 TOGARAM2 CCDC82 ADAM12 MET MYRFL CUBN ABHD12 COL6A1 DHX35 TMEM132B BKGD UTP20 ZCRB1 PPHLN1 EBPL TRIM2 RNF213 SH3RF1 DBF4B CABCOCO1 ZNF34 TMPRSS5 C1GALT1 IQCB1 LRRC8A SURF1 CMC2 MYOM2 ZNF100 SLC25A26 KIAA0930 ASAP2 MTCH2 METTL2B UTP4 GATD3 LLGL1 LIAT1 GLIPR1L2 SYT14 PWP2 MTFR1 VSX1 GNRHR RUNX2

Column: 41467_2024_49790_MOESM6_ESM.xlsx-Oli_eQTL-ensembl_gene_id
Genes (295): TMEM181 DOP1A LYSMD4 LRRC8B RMDN1 ZNF334 C15orf40 SPIRE2 SV2B RAET1E CPM METTL2B TMPRSS5 SLC25A27 NOB1 PPHLN1 ASPN NMRK1 EFHB TFB1M PRPSAP2 SLC25A51 CEP192 MGRN1 RGS7 KNOP1 LINS1 SUPT5H CENPC PILRB SFXN4 ACADM TMEM220 PPFIA2 CSGALNACT2 NPHP3 POP5 YEATS4 CENPP ADGRE2 FAM221A FIRRM CCDC163 LACTB ATG7 SPATA7 WDFY2 MYO5A MYOM2 CABCOCO1 GNA14 OMD XKR9 LHPP PNMA8A LIAT1 DHX35 ABHD12 LRRIQ3 VSX1 RNASEH2B GREM1 USP40 GSDME SLC25A26 SIRAL2 KLRC2 ANO7 TIMM44 HLA-DMA B3GALNT2 CIAO3 MYRFL CCDC82 DDX25 POLE2 PPP4R2 GLE1 TTC3 LRP2BP BKGD GALNT6 ZNF559 GTF2IRD2 KCNQ3 MET DNAH6 NAALAD2 HLA-C PDE2A FBXL5 MCM9 C17orf100 CEP44 UTP20 TLR4 DAAM2 ADPRM CMC2 ZCRB1 MFNG PWP2 QPRT BLTP3A CHPT1 IQCB1 HLF AVEN MTCH2 DNAJC15 ZNF347 CYB5A TMEM177 PYGB MTFR1 PCM1 RHD IVD OTUD7A COLGALT2 TTC23 RAMP1 SHC2 TNIK PRMT6 PDE7A CDC7 SAXO2 ECI2 TIAM1 RNF213 LRRFIP2 CHRM5 GRIN2A SLC38A9 CNPPD1 ALDH8A1 TMEM108 CCDC90B GATD3 SLC27A1 SH3RF1 NUP42 ZNF404 CCDC122 D2HGDH ABCC5 GNPTAB GLIPR1L2 PDE1C PEX6 SH3BGR OSGEP TTF2 PICK1 KYAT1 FBXO32 WDR5B KIAA0930 ACOT1 ABCA5 XRRA1 SETD9 CADM2 ST3GAL5 STMN4 PTPN13 XRCC5 B3GALT5 TMPRSS11A CLHC1 HSD17B13 ZNF429 LCA5L C12orf60 RAB27A ZNF160 CR1 SRA1 LURAP1L MICAL3 TOGARAM2 DBF4B YBEY RUNX2 SHISA4 IQGAP1 LRRC8A PPIF SPON2 CCDC77 CYP4V2 TRIM2 GNRHR EED HFM1 ADAMTS18 LLGL1 FKRP RGPD8 TAS2R43 INPP1 SLC13A3 ZNF320 ULK4 HOGA1 NIPSNAP3A MAP2K5 EPB41L4A ALDH1L2 C1orf174 ROR1 SLC4A8 ANKRD18A ECM2 GATC CDAN1 GFM2 ZNF100 FBXO7 HIBADH KCNK1 LDLRAP1 ASAP2 DSEL GTF2H5 POLI SORCS2 KNSTRN FAM167A ZNF415 FAM81B KLHDC4 NPY2R EBPL RCBTB1 CGGBP1 ALDH3A2 CPNE1 MED4 FPGT ZNF34 AMPD3 SNX16 ARL16 FERMT2 ITGB3BP GREB1 DDX11 LAMA2 LRRC4B NOX4 WDR11 DPYSL5 MYH11 SLC68A1 TAF1B ARHGEF3 PHACTR4 MMP24OS PSRC1 NPIPB2 PI16 TSPAN11 TMPRSS11D LAPTM4B C1GALT1 EXOSC6 SMDT1 CUBN SURF1 ROPN1B FAM194C CCDC66 ADAM12 SYT14 SLC9D1 UTP4 FOXN2 ARPC2 ARNT PPFIBP1 ABCC4 TULP3 CCAR2 CCDC32 SLC27A5 NINL ZDHHC21 LSG1 MAPDA COL6A1 VAMP4 TMEM132B PDE1A

Column: 41467_2024_49790_MOESM6_ESM.xlsx-Opc_eQTL-feature_id; 41467_2024_49790_MOESM6_ESM.xlsx-Opc_eQTL-ensembl_gene_id
Genes (78): GPR155 MAPDA KNOP1 RNASEH2B SAXO2 ZNF559 ANKRD18B MAEL KLHDC4 WBP2NL LARS1 PILRB LINS1 LRRIQ3 DPYSL5 NPHP3 TMEM220 GALR1 LYSMD4 FBXO7 ZNF266 TMPRSS11D FOXN2 NMRK1 CCDC32 STK33 PAX8 ITGB3BP AKR1C2 FBXL4 XRRA1 SPATA7 DHFR DNAH6 NKAIN4 ARHGAP31 PHACTR4 ITGA8 TOGARAM2 CENPP SIRAL2 PNPLA7 EXOSC6 C12orf60 CCDC122 ZNF429 F11R GPNMB TTC23 ABCA12 NPIPB2 ZNF100 RAB27A CD46 PTGIS NSUN2 FKRP IGFL4 PKIB TMPRSS11A NOS1 SFXN4 GTF2IRD2 ALDH8A1 MAP2K5 GSTM5 NRG4 GLIPR1L2 RHD COMMD6 HLA-DMA ZNF718 SUSD1 MYRFL BTN2A2 MGRN1 PTPRJ ZNF273

Column: 41467_2024_49790_MOESM7_ESM.xlsx-rs679515_CR1_network-Transgene; 41467_2024_49790_MOESM15_ESM.xlsx-Figure_3C-Unnamed_2
Genes (18): SRP72 CLHC1 USP12 DMAP1 GXYLT1 PAXIP1 MCM2 TPP2 BPNT1 ANKRD9 CCDC170 TRA2A CR1L RSPH3 ZBTB44 COCH GDPD3 EPOR

Column: 41467_2024_49790_MOESM7_ESM.xlsx-enrichR_Ontologies-enrichment_overlap
Genes (15): EPOR MCM2 GDPD3 USP12 ANKRD9 GXYLT1 DMAP1 BPNT1 SRP72 PAXIP1 CR1L TRA2A COCH RSPH3 TPP2
